Paper: PMC5884862
Source: Rummagene, which extracts columns of genes from supplementary tables. Genes are given as human symbols even where the study used another organism, and not in the table's order.

Column: 41598_2018_23727_MOESM2_ESM.xlsx-Table_S3-Unnamed_1
Caption: Supplementary Dataset
Genes (16): PRKCSH TIMELESS ADGRB2 USHBP1 CCDC30 ETNK2 ZNF653 CCR8 SLC2A1 DAP3 ZNF426 ROPN1 AFAP1 EXTL1 BARHL1 PDIK1L

Column: 41598_2018_23727_MOESM2_ESM.xlsx-Table_S5-Unnamed_1
Caption: Supplementary Dataset
Genes (26): APOA5 USHBP1 MYO7A METTL2B ATG9B CCNI NRARP CCDC30 SPMIP2 S100PBP ABCB8 TOMM40 ASB15 IGFBP5 GLRB ATG5 BARHL1 ARPP21 WARS2 CETP PDCL ZNF100 SLC12A7 HPCAL4 ERN1 APOA1

Column: 41598_2018_23727_MOESM2_ESM.xlsx-Table_S6-Unnamed_3
Caption: Supplementary Dataset
Genes (574): VIM PRCC PPM1G UGT1A6 H4C4 SPDEF LILRA6 CLEC10A H2BC5 JMJD1C LCAT BMPR2 INHBE MKRN2 RAB3GAP1 KMT2A ADH5 UGT1A3 APOA5 CTF1 RPS27L EHBP1L1 IFT172 UBE3B KLRG1 IKZF1 BNIPL ANXA9 UGT1A7 SPAG4 H3C3 GPR146 SMARCA4 HORMAD2 ADH4 DPEP3 TRDMT1 EXOSC4 DUSP3 GLI1 KCNV2 ANGPTL8 NEURL2 PCIF1 TIRAP BAP1 HNRNPR PPP1R1B HMGXB4 H3C2 ORAI3 LTB4R ZAR1L PSMB10 PSKH1 GABPB2 RANBP10 KIF6 NR0B2 EPPK1 GCKR DNAJC13 H2BC3 R3HDML N4BP2L1 MACO1 EVI5 SNX21 MACF1 SEMA3G CYP2W1 SLC39A8 FAM13A DNAH17 PHF7 BCL7B AKT1 EDC4 KLF14 PPP2R3A METAP1 DOK7 ABCG8 METTL25B NBEAL2 PLA2G6 MYBPHL ARNT CBLN3 CYP7A1 ABCG5 TMEM176B TSPAN16 DGAT2 PXK TPM1 GALNT2 CYP26A1 NEUROD2 PACSIN1 CMTM7 SOX7 FRMD5 LIPG UGT1A5 H2AC6 FPR3 HLA-DRA CPS1 SIPA1 MISFA APOE PCCB TMEM50A KAT5 HAVCR1 FUT2 ACOT8 CTRL SOX17 MTMR3 TMEM86A KCTD10 NTAN1 BMP8A COBLL1 OASL TOP1 ARHGAP9 SLC22A1 RPS28 MRPL24 SLC16A8 TSEN34 ABCA8 NT5DC2 TTC36 H4C2 HAS1 RPGRIP1L ZDHHC18 N4BP2L2 CITED2 MIEN1 GRID2IP MPHOSPH9 INF2 FADS3 TREH FAM89B RFXANK FAM220A ADM C20orf173 TEX35 PKD1L3 NT5C1A KCNK7 MYB MMAB MSL2 PDXDC1 DHODH ACAD10 MBOAT7 TNNC2 SH2D2A LDLR ABCA1 ASGR2 TMEM176A CCDC12 HMGCR PCNX3 ZFAND4 NAT2 FBXL19 UGT1A9 TSEN2 ZNF512 ASS1 RPP14 KANK2 ARID1A AMPD3 GPAA1 EXOC6 USP24 ATG13 DBP RBM12 SPPL3 BSND H4C1 TXNL4B CCDC116 LILRA5 CEP112 NECTIN2 ELAPOR1 APOC2 FTO KRTCAP3 MPP2 CTDNEP1 FUT1 KMT5A PARP10 DPEP2 BAZ1B RAC1 SIK3 BUD13 GIMAP1-GIMAP5 PHF23 ASGR1 PLCG1 VEGFA ISG20L2 MEOX1 AFF1 PPIL2 RPS9 BRAP HFE MYLIP LILRB5 SLC12A4 CEBPG NUTF2 BRCA2 PIGV SMIM20 ADCY4 GPER1 IGSF22 NYNRIN G6PC2 CDK2AP1 TIMD4 SPTY2D1 SLC12A5 CCDC92 CERS2 PGAP3 UGT1A10 ZNF664 BTNL2 KHNYN SERINC3 SDF2L1 APOC4 TOMM40 GSK3B TM6SF2 ERBB2 DYNC2LI1 GRINA ADSS1 TTC39B LILRB3 MAMSTR FGF21 NR2C2AP GIMAP5 PKDREJ C1orf56 ILRUN RBM5 ZNF577 RAB3D TRIB1 SIVA1 APOH RASAL2 H1-2 PLTP HMOX1 SPC24 SLC22A2 BAIAP2L2 PDHB APOC1 PINX1 LPL ACP3 CETP MCM5 AOC1 TMEM258 UGT1A1 RELA HRH1 TSG101 ZNF649 NISCH NRBP1 DHX38 FNDC4 ABCB11 DVL2 CA11 PCSK9 NES HEYL TYW1B SACK1E ASAP3 GNAT1 HERPUD1 IFT46 ARHGAP1 NFATC4 BCAT2 RASIP1 HDGF CYP26C1 CTSA TTC38 CUBN MAFF IZUMO1 TRPS1 HJURP TMEM25 PEPD TSBP1 LRPAP1 MAU2 SLC2A4 ZNF408 R3HDM2 CEP120 HPR MET CMIP SNX13 BCL7C A2ML1 NAT1 PMAIP1 RBM6 TNNC1 SETD2 HNF1A STX1B SPATC1 MOGAT2 COX19 KDELR2 TMEM61 SPC25 PHC1 M6PR EHBP1 AKR1C8 CRABP2 SNX5 UEVLD LDLRAP1 KCNK5 MAP6 SOST KIRREL3 RIPK3 UGT1A4 GPN2 PHLDB1 CENPT LILRA3 CKAP5 FADS2 HNF4A H4C3 SBNO1 YDJC PABPC4 DHRS9 DLG4 DOCK7 GFI1 SCYL1 INSIG2 RAB3IL1 ACADVL H1-6 TMED4 RRN3 PICK1 SLC12A3 HNRNPM RHCE LILRB2 OPLAH MTARC2 GABARAP MTARC1 GRB14 UBE2L3 KCTD6 LIPC PGS1 STAB1 PNMT CHLSN RPL18 CDPF1 RELB TCEA3 LILRA4 PRUNE1 FRK SPTLC3 TCAP KLHL8 ZNF335 HBS1L NR1I2 FEN1 BCAN SDCBP SPATA31H1 GANC ST3GAL4 CFAP91 FN1 SUGP1 ALOX5 ATIC SCARB1 TBL2 INSR FPR2 KCNK17 CERT1 CD320 SPHK2 RAB11B FRY UBASH3B NRN1L ZNF106 GRB7 PBRM1 TTPAL MVK ABCA9 CPNE1 H3C1 UBXN2B PDE3A MINDY1 FOXRED1 DNAH11 KCNK16 SPACA4 NPC1L1 XKR6 TSGA13 MAP3K11 SETD1A ADAP1 GPATCH3 NDUFA7 FADS1 CCDC93 CD300LG HSD3B7 CMTM6 MYRF HGFAC C12orf43 UQCC5 FAM117B ANGPTL3 H2AC4 CDC42SE1 SORT1 ATXN2 MLXIPL ITGB3 WDR76 NCAN SDR39U1 PMFBP1 ZSWIM1 F2 LRPPRC MMP9 STARD3 ATG7 ZSWIM3 DCPS MLLT11 FPR1 MAP3K19 SFN PSRC1 PLEC NUDCD3 CMA1 APOA1 LTBP3 E2F2 VLDLR SOCS3 THAP11 LAIR1 OGDH SEMA3F ERGIC3 ZNF436 NTN5 SETDB1 ZNF629 CEP170B TSNAXIP1 OR4A5 PRKCA MPP3 CSNK1G3 DOCK6 ARL15 NTRK1 RGS12 ZBTB42 DNAH10 H1-1 TMEM184B NLRC5 DAGLB ZNRD2 CEP250 TOM1 IGF2R HLX HAPLN4 INHBC APOB H1-4 CLDN7 APOC3 RNASEH2C KANK3 EFCAB13 COPG2 OR4C46 SP4 ARCN1 ZPR1 GTSE1 RSPO3 ELP5 DDX56 AKR1C3 CELSR2 MTRFR PLEKHH2 PPARA SPATA25 HP CAPN3 DAGLA LACTB CFAP97D1 CLPTM1 DYNC1LI1 BCAM ANGPTL4 APOA4 RAF1 AKR1C4 GPAM ZNF648
